Paper: PMC2642838
Gene lists read by software from the paper's tables and supplementary files (Rummagene). Names were converted to human gene symbols, whatever the organism studied; row order is not kept.

Column: 1471-2164-10-59.nxml--5_-b
Caption: to contain intrinsic features within the DNA sequence that confer a predisposition to fragility [**2**]  Computational analysis of genes involved in cancer-specific recurrent translocations reveals characteristics of chromosomal fragile sitesGeneCBFBMYH11HMGA1LAMA4MLLAFF4Fragile siteControl
Genes (19): NPM1 PIM1 CDK6 HMGA1 EWSR1 IL21R HSP90AB1 IGK BCL2 CCDC6 SRSF3 KMT2A NCOA4 CCND1 CBFB CDKN2B TPM3 FIP1L1 TCF3

Column: 1471-2164-10-59.nxml--Unnamed_3
Genes (43): CREB1 EPS15 ARHGEF12 BCL3 AFF1 MLLT3 IGK TFPT KMT2A MYH11 PICALM EP300 MLLT11 SMAP1 GMPS ARHGEF17 ELL SP3 MLF1 MYO1F FOXO3 TET1 POU5F1 BCL6 BCL10 PATZ1 PDGFRA CCND1 MLLT1 SH3GL1 TPR LAMA4 TLX3 WT1 RET CBL AFF4 ATF1 KDSR TFEB AFF3 FSTL3 GPHN

Column: 1471-2164-10-59.nxml--Unnamed_0
Genes (6): KMT2A CBFB MYH11 LAMA4 HMGA1 AFF4
